Paper: PMC8479787
Source: Rummagene, which extracts columns of genes from supplementary tables. Genes are given as human symbols even where the study used another organism, and not in the table's order.

Column: main.nxml--Gene
Caption: the MHC complex have also been linked to disease susceptibility. However, as shown in **Table 2**  Single nucleotide polymorphisms (SNPs) outside the Major Histocompatibility Complex (MHC) associated with autoimmune hepatitis (AIH)TNFCTLA-4/CD28VDRFASTGFB1TBX21STAT4SH2B3CARD10MIFPTPN22ICOSTNIP1IL-4TNFAIP3
Genes (14): CARD10, FAS, ICOS, IL4, MIF, PTPN22, SH2B3, STAT4, TBX21, TGFB1, TNF, TNFAIP3, TNIP1, VDR
